Gene lists read by software from the paper's tables and supplementary files (Rummagene). Names were converted to human gene symbols, whatever the organism studied; row order is not kept.

Genes (53): FOS, EZH2, NR5A2, FOXM1, LMO2, CEBPD, TFDP1, NFAT5, HMGA1, ATF4, ZBTB7A, EGR1, CREBBP, CEBPB, SIRT1, MYC, JUN, E2F4, E2F6, DNMT1, STAT3, CREB1, SP1, HDAC1, TFDP3, UHRF1, SMAD1, RB1, AR, CTCF, PAX5, BRCA1, VDR, NFIL3, HDAC11, E2F3, FOXA3, HDAC2, YBX1, LRRFIP1, SMAD3, TP53, ZNF143, XBP1, PBX2, OTX2, FOXP3, E2F1, TRRAP, WT1, RELA, NFKB1, ATM
Column: bsr20190235_Supp3.xlsx-ALL-Unnamed_1

Paper: PMC6527930
